Paper: PMC7462034
Gene lists read by software from the paper's tables and supplementary files (Rummagene). Names were converted to human gene symbols, whatever the organism studied; row order is not kept.

Column: jir.2020.0111.nxml--Gene_symbol
Caption: several genes, including known IL-6-inducible gene SPP1, increased following 24 h of IL-6 treatment (**Table 1**)  Upregulated Genes After Interleukin-6 Treatment in Interleukin-6-Dependent Multiple Myeloma Cell LinesFLAM-76SOCS3SPP1CSF1RCLDN14ENST0000390465BCL6PTP4A3ELF3SGK1HBBPARP9DCCCYP21A2DSCC1CAPN5EGR1PBKHBDEFEMP1
Genes (18): HBB, CLDN14, SGK1, HBD, ELF3, SPP1, EGR1, PARP9, SOCS3, BCL6, PTP4A3, DSCC1, CAPN5, EFEMP1, PBK, DCC, CSF1R, CYP21A2
